Source: Rummagene, which extracts columns of genes from supplementary tables. Genes are given as human symbols even where the study used another organism, and not in the table's order.

Genes (8): OPTN, PINK1, PRKN, SQSTM1, TBK1, UBQLN2, VCP, WDR45
Column: v1.xml-Table_1-Gene_with_mutation

Paper: PMC5045311
